Source: Rummagene, which extracts columns of genes from supplementary tables. Genes are given as human symbols even where the study used another organism, and not in the table's order.

Genes (7): ATP5PF, F2, F3, F5, F7, F8, F9
Column: 11239_2024_Article_2987.nxml-Table_1-Unnamed_0

Paper: PMC11315723
